Paper: PMC9953822
Gene lists read by software from the paper's tables and supplementary files (Rummagene). Names were converted to human gene symbols, whatever the organism studied; row order is not kept.

Column: cells-12-00622.nxml--Gene
Caption: to familial PD cases, but these account for only 10–15% of total PD cases (**Table 1**)  Astrocytes contribute to PD pathology in a variety of PD mutantsα-synucleinParkinPINK1DJ-1LRRK2ATP13A2GCase (Glucocerebrosidase)
Genes (7): ATP13A2 GBA1 LRRK2 PARK7 PINK1 PRKN SNCA
